Gene lists read by software from the paper's tables and supplementary files (Rummagene). Names were converted to human gene symbols, whatever the organism studied; row order is not kept.

Genes (13): GATA3, MMP8, AIM2, LIMK1, DAPK1, ROCK1, AQP4, PDCD4, ULK2, SOX6, NR3C2, SETD2, SIRT1
Column: BMRI2020-8838524.nxml--mRNA
Caption: ncRNAs were found to play important roles in physiopathological processes related to stroke (see **Table 3**)  The lncRNA-miRNA-mRNA axis in cerebral I/RAQP4ULK2Beclin1p65Rock2Id2GATA3AIM2PDCD4NR3C2FOXO3/ATG7MMP8DAPK1SOX6LIMK1ROCK1SIRT1HIF-1α; VEGF

Paper: PMC7710414
